Gene lists read by software from the paper's tables and supplementary files (Rummagene). Names were converted to human gene symbols, whatever the organism studied; row order is not kept.

Genes (9): ALCAM, ANPEP, CD34, CD38, CD44, NT5E, PECAM1, PTPRC, THY1
Column: JOD-13-325.nxml--Markers
Caption: third passage PDLSCs, and the results of the flow cytometric analysis are illustrated in **Table 1**  Frequency of surface markers expressed in the samples (n=5)CD90CD31CD166CD105CD45CD44CD34CD38CD13CD73

Paper: PMC5250630
